Gene lists read by software from the paper's tables and supplementary files (Rummagene). Names were converted to human gene symbols, whatever the organism studied; row order is not kept.

Genes (8): CTSV KRAS IL6 TNF RAF1 FOS RELA VEGFA
Column: JEM_20161645_TableS1.xlsx-Sheet1-Unnamed_1
Caption: Table S1 (Excel file)

Genes (7): AQP1 TNFAIP3 CTSV CCN2 CLDN1 FAH BCL6
Column: JEM_20161645_TableS1.xlsx-Sheet1-Unnamed_4
Caption: Table S1 (Excel file)

Genes (6): VEGFA EGR1 NPY CLNS1A BCKDHB BUB1B
Column: JEM_20161645_TableS1.xlsx-Sheet1-Unnamed_5
Caption: Table S1 (Excel file)

Genes (7): BCL2L2 EMP1 CCK EIF4G2 BMP4 DDIT3 GRIA2
Column: JEM_20161645_TableS1.xlsx-Sheet1-Unnamed_6
Caption: Table S1 (Excel file)

Genes (7): BCL6 B2M EMP3 CHAT CTSH MTIF2 EGR1
Column: JEM_20161645_TableS1.xlsx-Sheet1-Unnamed_7
Caption: Table S1 (Excel file)

Genes (7): BHLHE40 ERCC5 MXD1 CCN2 SERPINE2 NOS3 IGF2BP2
Column: JEM_20161645_TableS1.xlsx-Sheet1-Unnamed_8
Caption: Table S1 (Excel file)

Genes (6): HK1 BMP4 KRT15 IGFBP2 CTSH DUSP1
Column: JEM_20161645_TableS1.xlsx-Sheet1-Unnamed_9
Caption: Table S1 (Excel file)

Genes (6): DHRS3 COL8A2 CLIC4 BUB1B FSTL1 EGR1
Column: JEM_20161645_TableS1.xlsx-Sheet1-Unnamed_10
Caption: Table S1 (Excel file)

Paper: PMC5461000
